Paper: PMC6602790 (part 6 of 8)
Gene lists read by software from the paper's tables and supplementary files (Rummagene). Names were converted to human gene symbols, whatever the organism studied; row order is not kept.

Column: pone.0218858.s017.xlsx-Unique_CD141_genes-Unnamed_2
Genes (167): XYLB GPR33 RFPL4A ZNF133 GPR27 SUCNR1 SLC16A14 SLC36A1 RDH10 CFI LMTK2 ADGRG6 CYP2E1 ASCL4 PRKAB2 AGAP2 MELTF GAREM2 FAM149A ARSG FOXD4L6 PDE8B USP53 H4C2 SRSF12 PIGZ C19orf84 FBXO17 EPHB3 MISO1 PLA1A DISC1 POGLUT2 ARRDC4 COL3A1 RBP4 ASCL2 WNT6 ZNF597 ZNF615 ZNF624 SLC35E4 PRAME SLC2A13 PIPOX C10orf105 TMEM144 EIF5A2 HFE KLF8 MOCOS SHE FZD5 ZNF57 TNFSF18 CCSER1 FKTN FABP4 EPB41L5 PRELID2 DOCK5 NLRC4 SANBR PDGFRL CIC DCUN1D3 AGER TCAF2 MSRA PLB1 FOXB1 MYZAP ZFP69B PDPR GPR35 GNAZ LRP6 COLEC12 ACSF2 FRY EVA1B FOXD4L1 TRIO SMPDL3B SHPK F8 TENT5B TMEM164 RIN1 TLR6 ANKRD9 FAM131B QTGAL ZFHX3 CBR3 SLC31A2 POTEE TLR3 PTGER3 EGR3 SLC16A5 CKLF TAB3 LUM CCDC146 SSH3 EGLN2 CD226 MAP10 CTSE SLC8A1 CLCN1 SLC13A3 CGREF1 RGS3 GAS2L3 TET3 ZNF845 FOXD4 TMEM65 CARD9 PPP1R14C THRB LILRB3 TYW5 CCDC122 CFAP184 SLC25A53 CCPG1 H2AC11 INSR ARMC7 SH3RF2 GPA33 ACVR2A MICAL2 PPARGC1B TIPE3 ZBTB26 CDH17 SCML1 KCTD11 KCNN1 SLC35G1 RUMY4 IFI30 C2CD2 SEMA4F KCND3 PELI3 PAPSS2 NMNAT3 C1orf74 ZCCHC2 LCMT2 SNX21 COPZ2 ZNF879 RHOD S100Z CA11 ST6GALNAC2 FKBP14 B3GNT7 KCNK15 RBMS2 PHOSPHO1

Column: pone.0218858.s017.xlsx-Unique_CD19_genes-Table_S3_5_List_of_uniquely_expressed_genes_FPKM_1_in_the_CD19_cells_n_685
Genes (419): KLHL25 CXCL3 MMS22L EFCAB7 CCR6 RTN4R PPAN CPA3 IL6 CCDC142 ALMS1 CDH24 EID2B DNASE1 TICRR C21orf58 ZNF30 EFNA1 PBX4 KLRG1 ZNF407 PI16 PDE4D CLCF1 ITPR3 RASGRF1 CYB5R5 TSPAN7 DNMBP MAOB ABCB1 TBC1D2 XRCC2 IL10 SNRNP48 CSF1 HACD1 SH3YL1 TMSB4Y ITK HEMGN LAYN IL24 LDLR P2RX5 IFFO2 BCAS1 MGAT3 DTX1 CD96 MMP19 GPR155 ZNF443 EME1 FCGR2B ZNF440 NT5E YOD1 NRL AUNIP ZNF77 POU3F1 AGAP6 ZNF813 RGS13 ANKMY1 ZDBF2 CXorf65 LMCD1 TIGIT PTPRM C18orf54 ALOX12 NLRC3 HOMER1 ZNF566 SCAI AXIN2 TMEM163 TSSK6 ZNF236 SYTL3 BLTP3A ZNF862 ZKSCAN2 C8orf58 GINS4 ZNF530 CXCR5 KNTC1 CCR4 ZNF224 BRIP1 ZNF418 GPC3 CCR8 RIBC2 PIERCE2 HEG1 TMEM119 BMP6 DIAPH3 BCL11B NBPF12 CEACAM1 ZNF439 XCL1 DAZL ZNF678 LRRC34 FAM168A MYO7B TMEM204 GALR2 LRRC14B ALPL CEP295 CENPP ARHGEF9 ZNF275 ZNF667 CLMB DNA2 ZNF345 FOSL1 ZMAT1 SERP2 P2RY12 JSRP1 ZNF10 COX18 METTL25B EXTL2 LRG1 TMSB15A FAM120C FANCB TNFRSF8 ZNF665 CTSK PLPPR2 IGF2BP3 B3GALT9 NLGN4X NLE1 PROSER3 PXDN PPM1N CCNI2 NBPF15 PLD6 SYNPO TSLIG3B ZNF415 LRRN3 ZDHHC21 CD248 CLEC4E SH2D3A GALNT12 CREB3L1 ZBP1 KIAA0753 B3GLCT TEC FBXO43 BCDIN3D TRIM58 LIMS2 ABCB4 FSTL3 ZNF135 NMT2 ZC3H8 CPNE7 MMAA PIK3C2B FCRL5 IL23A RHOBTB1 HUS1B ZSWIM3 PLCXD1 ELANE IL9R ZNF808 TMEM266 MFHAS1 NGFR IL2RA GRAP S1PR2 CHDH TCP11L2 EXO1 CR2 HACE1 ACOT4 TRAF3IP2 MLLT3 TMA7B ZNF585B ZSCAN29 CCDC15 NPIPB4 MATN2 LBHD1 TTC9 EIF5AL1 ATP8B1 HAGHL HPDL FCRL4 ZNF329 DEFA4 SYNJ2 BBS9 ZNF433 LRP11 REXO5 RIC8B MPO POLQ ZBTB39 OSBPL5 PLCH1 ZNF66 ZNF2 HNRNPUL2 SIGLEC8 ANGPTL6 TPSAB1 MCM8 POLR1A NEIL1 CYB5R2 SCML4 FCRL1 LOXL3 APBB3 NFE2 NRROS CIT PAX5 ARHGEF19 PSRC1 LTO1 UBASH3A RCN3 SULT1B1 KCNMA1 NDNF DEPDC5 KANK3 CTSG HEXIM2 VWCE PRRC2A OSBPL10 HPGDS GZMA SLC16A7 AMOT GRK5 IQCC DUS4L CBX7 PCSK5 STRA6 FOXP3 PRKCE ZNF502 SLF1 TBC1D31 IKZF2 NPW COCH C10orf143 AGO3 GCGR HOOK1 TPSB2 PYHIN1 MLKL PGGHG PRDM10 YAF2 HASPIN DNMT3B SYT17 ZKSCAN8 SLC2A5 C1orf56 CHST13 PRSS57 DPY19L3 SPIN4 UGT3A2 APOM MTBP CST6 ZNF273 P2RY11 CLEC5A F2R ZNF565 ZNF17 SLC7A3 CAPRIN2 CA13 WDR27 RASAL1 TMT1B NDST3 MLC1 TSHR ZFP82 EMID1 GYPE LPIN2 MT1F MIGA1 GPR3 NAP1L3 SPESP1 ACOXL TYW1B SLC12A8 ZNF670 C12orf42 NKD2 SMTN GZMM DOT1L BBIP1 ZNF554 ZNF431 ZNF737 SMIM24 RGL4 GNLY NT5M NOCT ZGRF1 ERP27 CABYR SLC60A2 BLTP1 ARMC2 OSR2 BACH2 KIF14 CCDC141 VIPR2 CENPS C6orf15 PRTN3 WDR62 ATP8B3 SV2A ZNF395 SHISAL2A GFPT2 ZNF14 LCN2 FEZ1 SHISA8 HHIP ZNF724 PDK4 PSTPIP2 IL17RB ENGASE NIPAL4 RARRES1 SMAGP AURKC SLC7A8 KLK1 FCRL2 INPP5A RFX2 AGMAT ETV4 SLC35E3 CARD18 STS FANCM HTR3A ZBTB32 IL23R ICOS KATNAL2 TCF20 DYNLT2 CENPI TMEM71 ZNF16 PLCL1 CCL28 RORC ZNF799 KIF21B ZNF681 ZNF341 MSI2 SLC38A12 PTPDC1 POU6F1 CIMAP1C C19orf44 NPPC CRISPLD1 RDM1 PPP1R3F TBX21 TNFRSF25 ZNF726 TXK

Column: pone.0218858.s017.xlsx-Unique_CD19_genes-Unnamed_2
Genes (417): AGAP4 SLC12A8 UGT3A2 ZNF117 ARHGEF9 FCRL2 SYT17 HPDL PRSS57 PPP1R3F ZGRF1 EIF5AL1 C19orf44 NKD2 ZC3H8 NIPAL4 PDK4 TCF20 CDH24 CLEC5A NFE2 BACH2 DNASE1 CYB5R5 TMEM71 EME1 KIAA0753 SPESP1 CD96 YOD1 RGL4 GPR155 SH2D3A DEPDC5 ZNF530 ZNF813 RCN3 NDNF ACOXL CIMAP1C OSBPL5 RDM1 KLHL25 ZNF670 TICRR SLC35E3 SV2A BCL11B UBASH3A ZNF418 SLC2A5 ZBTB39 GCGR CHST13 SLC38A12 SIGLEC8 SYNPO CABYR BLTP1 NBPF15 IKZF2 TMSB4Y HEG1 ZBP1 ZNF667 APOM CHDH XCL1 P2RY12 ZKSCAN8 TBC1D2 PTPRM NOCT NDST3 SMIM24 ZKSCAN2 BRIP1 TMT1B DNMBP EMID1 H3C3 CENPI F2R NGFR RASGRF1 PYHIN1 MIGA1 ZMAT1 ZNF273 VIPR2 NPIPB3 EXO1 EID2B CCL28 CEP295 MATN2 PIERCE2 CCR4 CYB5R2 LRRN3 RORC EXTL2 SHISAL2A PRRC2A ZNF737 ACOT4 ZNF502 FSTL3 ZNF236 POU6F1 ZNF440 ZSCAN29 YAF2 RTN4R ZNF726 ZDBF2 B3GLCT ERP27 PBX4 AGMAT CPNE7 ZNF439 LRRC14B GPC3 CXCL3 ELANE BBS9 ZNF415 SYTL3 MCM8 PPM1N CST6 CSF1 FANCM EFCAB7 ZNF2 HOMER1 KLRG1 TTC9 ZNF16 C8orf58 LBHD1 ATP8B3 PDE4D MLC1 TIGIT ARHGEF19 POLR1A TEC AMOT ZNF862 TMSB15A CCDC141 HACD1 CAPRIN2 LMCD1 P2RX5 ENGASE S1PR2 WDR27 DOT1L TNFRSF8 RIC8B LOXL3 BBIP1 KIF21B SLC7A3 ICOS FCGR2B NLE1 PSRC1 LRRC34 ZNF341 HOOK1 IL2RA GZMM CA13 CCR8 TYW1B SHISA8 ZNF678 DIAPH3 FAM120C HACE1 TMEM163 MLLT3 CR2 ABCB4 AXIN2 TMEM266 GALNT12 SMTN C18orf54 SCAI ZDHHC21 WDR62 KNTC1 ZSWIM3 CXCR5 TPSB2 NBPF12 TSLIG3B ETV4 VWCE HTR3A NT5E ZNF585B KANK3 TMC6 CCDC142 NT5M OSR2 TMEM204 RASAL1 TPSAB1 ZNF224 CLEC4E ANGPTL6 MYO7B COX18 ZNF30 MTBP TBC1D31 SLC60A2 LRG1 NPW HPGDS GALR2 CPA3 BCAS1 HEMGN INPP5A MFHAS1 CEACAM1 PCSK5 BMP6 FOXP3 DEFA4 LPIN2 LCN2 AGO3 MT1F GNLY TSHR XRCC2 ZNF566 C6orf15 ZNF799 CLMB OSBPL10 POLQ TBX21 ZNF77 ZNF395 PLCXD1 BLTP3A ZNF808 NLGN4X ZNF275 PSTPIP2 MMP19 ZNF565 PLCH1 PTPDC1 DYNLT2 GPR3 HNRNPUL2 IL6 PLPPR2 PRTN3 TRAF3IP2 SNRNP48 KIF14 POU3F1 PRDM10 ZNF443 DNA2 ZNF431 ABCB1 GINS4 FOSL1 ALPL IGF2BP3 CBX7 NMT2 SLC7A8 HAGHL RGS13 SYNJ2 RARRES1 PLD6 EFNA1 C12orf42 NPPC TCP11L2 TXK IL17RB ZNF554 IL24 GRAP NAP1L3 CRISPLD1 IL23A CTSG ZNF681 ZFP82 ZNF135 METTL25B ARHGAP11B ALOX12 SCML4 ITK GZMA SLC16A7 CCNI2 JSRP1 GFPT2 FAM168A DAZL SMAGP ZNF17 SERP2 HUS1B GYPE MSI2 HEXIM2 KATNAL2 CCDC15 CIT HASPIN TMEM119 ARMC2 PGGHG CARD18 PAX5 PRKCE AURKC FCRL4 IL10 TSSK6 ITPR3 DNMT3B ZNF345 CD248 MPO CLCF1 NLRC3 PLCL1 STRA6 APBB3 ANKMY1 LDLR ZNF10 CENPP FCRL5 LTO1 COCH MGAT3 C1orf56 DUS4L P2RY11 NRL IL9R TRIM58 CREB3L1 SPIN4 CENPS ALMS1 KCNMA1 ATP8B1 SH3YL1 IQCC CXorf65 MAOB LRP11 DTX1 NRROS ZNF433 PIK3C2B DPY19L3 STS ZNF407 CTSK ZNF14 FBXO43 BCDIN3D MMS22L IL23R MMAA PROSER3 SLF1 RFX2 PI16 TNFRSF25 NEIL1 PPAN KLK1 PXDN IFFO2 ZNF329 ZBTB32 FEZ1 RHOBTB1 HHIP FANCB LAYN AUNIP MLKL GRK5 CCR6 RIBC2 ZNF665 C21orf58 SULT1B1 TSPAN7 FCRL1 LIMS2

Column: pone.0218858.s017.xlsx-Overlap_mTEC_CD123-Table_S3_6_List_of_expressed_genes_FPKM_1_overlapping_in_the_mTECs_and_the_CD123_cells_n_104; pone.0218858.s017.xlsx-Overlap_mTEC_CD123-Unnamed_2
Genes (96): SORT1 GAB1 FBLN1 CHRNA1 PLEKHH3 RIMS3 EPHX3 TNNC2 SERPINB4 PRR5L FAM81A LEPR CRACDL ZNF558 ACACA RNF103 ZSCAN5A NBPF26 KLC1 DRC8 PAPLN MARCO ZNF500 STAP2 NUMBL HECTD4 VCAN AOPEP CCDC125 ARMCX1 TMCC1 S100A7 FER KIF1B CYTH3 WDR19 SMOX SNCA ZNF510 TM4SF1 TRIQK NHERF2 SAA1 RAB25 EPHX1 SLC49A3 PTPN23 HEMK2 ZNF620 POMT2 GGT5 MCC PLXNA4 TEF ALDH1A1 DSP PHOSPHO2 CBX8 KRT16 NECTIN1 DIPK1B CPLX1 AXIN1 CAMSAP3 DMKN BAHD1 NR1D1 ARHGAP26 SNX24 MTFR1 INSYN2A PALS1 KANK1 TOM1L2 DENND6B COL26A1 ATG14 RBMS3 C15orf61 HTRA1 ANKRD22 PFKFB2 S100A16 CD276 CASZ1 RGP1 EPHA1 PHYHD1 RAB40B ZNF250 LRP5 DNAJB2 LGALSL SLC35F3 TMTC3 STK36

Column: pone.0218858.s017.xlsx-Overlap_CD123_CD141-Table_S3_7_List_of_expressed_genes_FPKM_1_overlapping_in_the_CD123_cells_and_the_CD141_cells_n_244
Genes (172): ACP3 FAM76A GPHRA POFUT3 P2RY13 NAV1 RELL1 PPM1J APOBEC3A DAPK2 CALCRL FOXD4L3 GUCY1B1 PPP1R14A ZMYND15 P3H2 CCNYL1 SCN9A ALG10 MYSM1 PHETA1 EPHA2 GPBAR1 CEACAM3 IL18R1 GNE SMIM5 GPR141 REEP6 STARD8 FLVCR2 GDPD5 LILRA2 GLTPD2 TLR8 ARPIN ASB2 KCNK17 RUFY4 SCUBE2 ROR1 NUDT17 HESX1 CARMIL1 ERLN NOTCH4 NLRP3 TMIGD3 MGST1 PSMG4 NCR2 UPP1 FZD2 NAGS NUBPL FYCO1 SCT SIGLEC6 NBPF14 ZNF613 ENTHD1 CEP164 ZNF816 FFAR4 GSTM2 ALOX15 UPK3A XCR1 DUSP7 SLC4A3 SIRPB2 SLC1A3 PROC EMILIN1 RHOF ZNF438 DMD PPY FAM221A COL1A2 SLC12A3 VWA8 UPK1B ZNF141 ITPRIPL2 MAP3K21 PACSIN1 POMK SLC26A2 ASIP CD33 GPR31 CASS4 GPRIN3 ADORA2B SLC24A4 ARRB1 FCRL6 CLEC9A PPP1R3B PLA2G4A ZNF701 ADCK1 SLC26A6 MTHFR AZIN2 ENPP1 TPK1 SLC30A4 LRRC26 TFPI BTBD19 NME8 PWWP2B TXNRD2 ZNF280C EHF TRERF1 TMEM45A BRI3 AFG1L PHEX GPER1 CPT1A PPP1R3G MYOF FSTL1 SIRPB1 CLDN23 CMKLR1 AXL FUT4 SBNO2 DPY19L1 ATP2B4 ERICH5 IDO2 CD93 HS3ST3B1 PUS10 GPAT3 PBX2 ABCC10 SLC41A2 ZNF684 TIFAB EMG1 PHETA2 SCAMP5 SLC7A11 RASGRP4 GRAMD2A NEGR1 LPCAT2 FAM53A MMP25 SLC32A1 RGS18 CD300LB PLPP6 ZC3H12D NFAM1 ANKRD55 SGK3 CLEC12A KHK KCNA5 ZBTB3 TNFRSF11A ZSCAN12 APOBR CD302

Column: pone.0218858.s017.xlsx-Overlap_CD123_CD141-Unnamed_2
Genes (173): PPM1J MGST1 UPP1 CMKLR1 ARRB1 ZBTB3 HS3ST3B1 NAV1 ENPP1 POMK UPK1B ASIP BRI3 GUCY1B1 IL18R1 PHETA1 GDPD5 FOXD4L3 SLC24A4 SMIM5 GSTM2 FSTL1 NME8 GPHRA RUFY4 CD300LB CLEC12A ZNF684 LRRC26 NAGS DAPK2 DUSP7 DMD NUBPL ATP2B4 LILRA2 MYOF SLC30A4 PSMG4 EMG1 P3H2 CALCRL MYSM1 SLC26A2 ROR1 ZC3H12D PPP1R3G SLC1A3 GRAMD2A NUDT17 FAM221A FUT4 PPY EMILIN1 HESX1 XCR1 SCT TNFRSF11A TXNRD2 GPER1 PLA2G4A ERLN CCNYL1 GPRIN3 PUS10 CEACAM3 SIGLEC6 PROC SIRPB2 GPBAR1 GNE GPAT3 PLPP6 CEP164 ZNF141 AZIN2 FFAR4 AXL VWA8 TRERF1 PWWP2B SCAMP5 SCUBE2 RASGRP4 AFG1L KCNA5 TLR8 RELL1 LPCAT2 NLRP3 CARMIL1 SLC4A3 TPK1 ARPIN MAP3K21 TMEM45A FCRL6 ZNF280C CASS4 CLDN23 ABCC10 NBPF14 ADCK1 UPK3A FAM76A ASB2 NEGR1 P2RY13 SLC41A2 FZD2 TIFAB TMIGD3 SLC32A1 ZNF613 ZSCAN12 FYCO1 EPHA2 BTBD19 ACP3 STARD8 CD33 PBX2 SLC12A3 REEP6 GLTPD2 ADORA2B ALOX15 TFPI PPP1R3B APOBR IDO2 CD93 ITPRIPL2 KCNK17 SCN9A POFUT3 MMP25 ZNF438 NOTCH4 KHK PHETA2 GPR31 MTHFR ZNF701 GPR141 FAM53A ANKRD55 PPP1R14A SBNO2 NCR2 RGS18 ALG10 APOBEC3A EHF NFAM1 SGK3 ERICH5 DPY19L1 SIRPB1 CHN2 SLC26A6 PACSIN1 CPT1A ZMYND15 COL1A2 CD302 RHOF ENTHD1 FLVCR2 SLC7A11 PHEX ZNF816 CLEC9A

Column: pone.0218858.s017.xlsx-Overlap_CD141_CD19-Table_S3_8_List_of_expressed_genes_FPKM_1_in_between_the_CD141_cells_and_the_CD19_cells_n_169
Genes (126): DNAJB5 PGBD1 SPINK2 NHLRC1 H3C10 EPOR PHKA2 ZNF792 SPINDOC ANO9 CTLA4 SOCS6 MBOAT2 HDAC7 POLE2 KCTD9 MAP3K6 DHRS13 CDK12 IL15RA ZNF69 KHDC1 OXCT2 ASPM POP1 PTPRK SLC17A9 RBM12B AKAP7 KIF18B C17orf67 CENPO ANKDD1A LIPT2 CCL24 DFFB SDS ZBTB40 FBXO41 NANOS1 TMCO4 PTCD2 ADAM12 TRMT5 QTMAN LRFN1 MATK TCFL5 ADCK5 ZNF230 TRAIP SMCR8 SOWAHD CLIP4 SAPCD2 KNL1 TNFSF11 SASS6 ZNF627 ZFYVE16 XRRA1 CCDC159 ZNF549 PHF13 EHBP1 MMP7 MAPKBP1 RNASE3 GPR82 ARHGEF39 DDIAS ZFP69 FHOD1 LIN9 ZBTB6 ERCC2 POMT1 ATXN7L1 DMC1 RFX7 CPNE8 NEFH GRPEL2 ANLN WDCP ECE2 TRIM39 SLC39A14 ZBTB49 H2AC25 L3MBTL3 SPC24 CLYBL DGKE H2BC9 NEU3 BTN1A1 MLLT10 ARMCX5 ZNF124 RUMY1 TSC1 RBKS NEIL3 ZSWIM1 E2F7 GPR68 ZNF600 TRAF5 TMEM121 DCAF4 ABAT H1-1 EID3 RECQL4 TPST1 KCTD7 NUDT11 ZNF416 PSMA6 DHX35 SNAPC1 FBXL8 CAMP DPH6 LARP1B

Column: pone.0218858.s017.xlsx-Overlap_CD141_CD19-Unnamed_2
Genes (126): ANO9 EHBP1 NEFH RBM12B ZNF69 SMCR8 H1-1 RFX7 GPR82 KCTD7 LRFN1 ZNF549 TRAIP CENPO PTPRK C17orf67 TSC1 ZNF792 XRRA1 RECQL4 NEU3 PSMA6 ARMCX5 CCL24 SLC39A14 RNASE3 DCAF4 DHX35 DNAJB5 QTMAN TMCO4 FBXO41 SPC24 MLLT10 KCTD9 POMT1 NANOS1 TRAF5 ZNF416 KHDC1 KNL1 RBKS SASS6 ZNF230 AKAP7 MAP3K6 PHKA2 BTN1A1 TCFL5 PTCD2 IL15RA EID3 ABAT ATXN7L1 GRPEL2 CLYBL PHF13 DMC1 FBXL8 ZFP69 ASPM CDK12 DGKE POLE2 NHLRC1 CAMP H2AC25 ZNF124 ERCC2 ZSWIM1 SOCS6 MMP7 LIN9 DPH6 ZNF627 MAPKBP1 LIPT2 POP1 HDAC7 ZFYVE16 SLC17A9 EPOR TPST1 H2BC9 ZBTB49 MBOAT2 RUMY3 MATK TRIM39 NUDT11 ADCK5 ANKDD1A ADAM12 H3C10 ANLN LARP1B NEIL3 ARHGEF39 CCDC159 ZNF600 SDS CTLA4 DDIAS TRMT5 WDCP TNFSF11 SPINDOC ECE2 DHRS13 ZBTB6 ZBTB40 KIF18B CLIP4 PGBD1 CPNE8 FHOD1 L3MBTL3 SPINK2 SAPCD2 SOWAHD GPR68 DFFB E2F7 TMEM121 OXCT2 SNAPC1

Column: pone.0218858.s017.xlsx-Overlap_mTEC_CD123_CD141-Table_S3_9_List_of_expressed_genes_FPKM_1_overlapping_in_the_mTECs_the_CD123_cells_and_the_CD141_cells_n_139
Genes (123): PPM1H C3 ZNF28 NABP1 FKBP1B COPG2 IQCE PVR CLEC1A EXTL3 FXYD6 CYB561 TRIM36 TIMP2 APOL4 SHD GPX3 TBC1D8 FCHO2 ROBO1 LPP COL8A2 DCUN1D4 FNTB PGM3 SHISA4 ANKRD39 HOMER2 MPZL2 CRYBG3 SPHK1 ACTA1 C1orf21 ASPH TMEM25 TTYH2 MFAP3 SYNJ1 CTNND2 ATR ANKRD50 KIAA0513 USP46 TNNI2 MXRA7 NCALD ARSD SDC3 CAV1 SEPTIN3 DYNC2LI1 LDLRAD3 SNX30 KCNG2 SDC2 NAPB EFNB1 SETD7 EPCAM MAP4K3 TAX1BP3 ZNF562 ALPK1 CLCN4 C12orf76 DEPTOR TMCC2 TMEM150C ENO3 PLS3 SLC22A23 FZD3 CDH23 CUEDC1 FAM241A ZBTB46 ZBTB34 PLD2 POLI ZNF516 DYNC2I1 AGAP3 SHTN1 GAB3 CNNM4 BCLAF3 BBS10 SLCO3A1 CCL2 RPS6KC1 MTCL2 EPHB1 ERLIN2 MYO6 CYYR1 CLCN5 FGD6 NEURL3 AHI1 CTBP2 BAIAP2 RAB42 GPM6B MTURN DYSF PLXDC2 TOR1AIP2 ALDH4A1 INSM1 ABTB2 IL15 PER3 SH3BP4 QSER1 B4GALT5 STEAP3 KIF16B EGLN3 SPRED1 PDE4DIP TCEA3 PRRG4 LIMCH1

Column: pone.0218858.s017.xlsx-Overlap_mTEC_CD123_CD141-Unnamed_2
Genes (124): GPM6B ANKRD50 SNX30 IQCE APOL4 LPP TMEM25 RPS6KC1 GPX3 ANKRD39 SPHK1 PPM1H MTURN CTBP2 PLS3 PLD2 CAV1 NEURL3 ABTB2 LIMCH1 ATR ENO3 TIMP2 BBS10 C1orf21 TAX1BP3 BCLAF3 INSM1 CYYR1 SHISA4 MXRA7 LDLRAD3 C2orf81 SDC2 SH3BP4 CLEC1A KIAA0513 CDH23 PVR AGAP3 EXTL3 CRYBG3 TCEA3 MAP4K3 NCALD ALPK1 AHI1 SYNJ1 SPRED1 TBC1D8 NAPB SLCO3A1 EPHB1 ZNF28 FXYD6 SHTN1 QSER1 HOMER2 ZNF562 EFNB1 CTNND2 ACTL10 MPZL2 B4GALT5 ALDH4A1 ZBTB34 FKBP1B ROBO1 ZNF516 EGLN3 MYO6 DYNC2LI1 DYNC2I1 ARSD DCUN1D4 CNNM4 MTCL2 TMCC2 CUEDC1 CYB561 PRRG4 KIF16B TOR1AIP2 STEAP3 ZBTB46 PDE4DIP PGM3 SETD7 TRIM36 BAIAP2 KCNG2 SDC3 C12orf76 FNTB TMEM150C ERLIN2 CLCN4 PLXDC2 NABP1 FCHO2 PER3 USP46 FGD6 SHD COPG2 COL8A2 DEPTOR ASPH C3 GAB3 EPCAM TTYH2 POLI RAB42 FZD3 CLCN5 FAM241A ACTA1 DYSF IL15 MFAP3 SLC22A23 CCL2 TNNI2

Column: pone.0218858.s017.xlsx-Overlap_CD123_CD141_CD19-Table_S3_10_List_of_expressed_genes_FPKM_1_overlapping_in_the_CD123_cells_the_CD141_cells_and_the_CD19_cells_n_1939
Genes (1725): MTA1 ALOX5AP CCL18 CD200R1 RELL2 ZNF649 CHAMP1 METTL25 SLC38A9 WDR4 TMEM218 C1orf162 ACAP1 SIDT1 LORICRIN CYRIA ARHGAP22 ZNF180 INTS7 CCNQ TGFBR2 ENPP2 IQGAP2 SEMA4B PAQR8 TAGAP CD79B PLD4 HRH2 HBEGF MS4A6A PRR11 SAMD9L ZFAT MCUB BANK1 PNOC NUF2 HAUS5 CCL3 FAM76B ADCK2 DNAJB14 H1-3 ACSL5 DOK3 PLAU RASGRP3 PTPRE DDX28 CLEC10A PAOX UBIAD1 ATP10D SMIM3 RHBDF2 RUNX2 ZNF44 CHEK1 SGO1 KCTD12 MBP NKRF ZSCAN21 CXCL2 CSTF1 SLC25A46 MGAT2 TIMM23B BUB1 LAG3 LAMP5 JADE1 POFUT1 ZNF837 CRIP1 ST3GAL6 IGF2R SEC24A SLFN11 UTP18 IFT46 PPIP5K2 MBNL3 MARCHF3 SLC6A6 IKBKB USF1 CMSS1 NCF4 GPR160 DIP2A AHCYL2 TOPBP1 IRAK2 RAB20 SLC29A3 PBK SLC7A5 PLEKHG2 STRIP1 ZNF93 FERMT3 CSF2RA ALG2 PLAUR MCM2 SPATA13 PIGV MILR1 ERCC8 SLC25A43 ANKRD26 LAMP3 TRPM7 ORC1 TMEM273 ANKRD16 PUS3 SMAD7 GNPDA2 PILRA PCGF6 CORO7 AEN FCHO1 TTLL4 HMMR FBXO34 HAUS6 PTRH2 MYO1G SIGLEC1 PDCD1LG2 C9orf72 G0S2 PITPNM1 GAB2 TXNL4B TREML2 TTC21B TMX3 URB2 GTPBP2 CDCA7 GEMIN4 SLC2A6 CD209 CD207 PIDD1 CHPF2 PPM1F ZNF561 XKR8 CXCL8 PSME4 ARID3A RASA3 RGS19 SIDT2 CHST7 FLI1 DOK2 RNF130 SLC12A9 RSAD2 HIVEP3 SIGLEC9 ADCY3 DOCK8 GTF2H3 TMEM87B DCLRE1B NOD2 MS4A4A FAM135A TMEM42 GAS7 HSD17B8 CD37 PADI4 SLC25A16 KIF2C HS3ST1 NDUFAF7 CLEC11A COG3 KDM2B ARMH1 ZBTB7B MED18 E2F2 GORAB SUSD3 CXCL13 C16orf54 INF2 ACRBP RNF113A SETD9 POLR1E TLR1 FAR2 FAH DBR1 VAV1 ACADSB MARVELD1 KIF4A NDC80 DOK1 ZNF526 USPL1 PIK3CG TNFRSF4 PDLIM2 HSH2D TSLIG3C NTPCR CIP2A IDUA CSK ZCCHC4 CLIC2 CENPF ACSS2 PLVAP SLFN13 PHACTR1 PALD1 GPAT4 MEGF9 FECH ANO6 ANGEL1 RGCC MPPE1 NEMP2 TRAF1 RRP8 CALHM6 ZNF197 CD40 ENTPD7 TRAPPC10 TUT7 PLCG2 L3HYPDH FANCD2 SLC27A4 SORD CCL4L2 YEATS2 CYB561D1 EVI2B EML2 PHF19 ZNF708 MICA METTL8 DERL3 CDCA7L FANCA NCAPD3 MED14 NFATC2 DAZAP1 NCAPG ADAT3 THAP1 TMED3 CTDSP1 LILRB4 LY96 MTF2 TAF5 PTPRC CCNB1IP1 CYP2S1 ATF1 MCTS2 ELL LZTR1 ZBTB14 SLC7A6OS HAAO TANGO6 SEMA7A LGALS2 CEP162 CENPK PCTP C1QB KYNU GTF2A1 CST7 TRIM13 MACF1 SPNS3 ZNF543 GLMN KCNMB1 TTC38 EEFSEC SCAPER METTL15 CTU2 TAP2 TNFAIP8 GINS1 CCNB2 DUS2 NAAA LPAR5 CCDC71L CINP KDM7A SIT1 TLK2 DLST UQCC6 RIPOR1 SLC35F2 RNF2 HLA-DOB AIF1 ABHD5 CDK6 USE1 GXYLT1 CDC23 TEFM DLGAP5 ZNF287 HSPA6 WDR7 PHC3 PIGN ACAD10 LAT2 HAUS2 STAP1 ABCA7 PSD4 ANO10 CRTAM DZIP3 TSPAN2 MXD3 ERICH1 FAHD2B DAB2 DRC9 PIK3AP1 LAIR1 GALNT3 ARHGAP11A SLC35D1 ADM RRP15 NAF1 DENND5B LRRC40 SERPINB8 RAD51AP1 C1QC ZNF384 RASA2 CENPE EDEM3 SLC8B1 HMGCR FYRD1 E2F5 RASGRP2 WDHD1 NR4A3 ZNF138 DCAF15 CEP55 GTPBP8 TLR4 TYROBP NHLRC3 STAT4 ATP9B ADAMDEC1 MINDY1 FCHSD1 ZNF366 USP30 FIGNL1 LYAR MICALL1 PKD2 SCARF1 COL9A2 GIMAP7 NINJ2 CSF1R MTNAP1 STK10 MTM1 EPS15L1 PDZD8 FOLR2 ZFYVE1 IL18BP ALCAM ADAM8 TRIM11 CES2 LIG1 METTL4 ST3GAL1 DENND1B DEPDC1B THBD GPATCH3 RAB38 BAG2 PPP1R3D ELF4 FGL2 CENPN RPL39L TAF15 MFSD2A PIGB MBTPS2 VPS13D CFP CYP2R1 ZNF200 EED GRK3 NDC1 PDK3 DOLK BLOC1S5 TNFRSF10A WBP1L ELK4 UIMC1 BCL2L14 TRAT1 CEP128 MNDA XRCC3 GK MANBA IL4I1 CDC7 CD79A ALKBH3 DCAF17 PRMT2IP LRRK2 PPWD1 H2AC20 ACTR1B RUMY2 ZNF714 TLR2 ANKLE1 MEAK7 CCR1 ZFY ZNF142 TPCN1 SMIM8 CHAC2 CDC25A TMEM237 COXFA4L3 GTPBP10 APOL3 SCPEP1 AIM2 PECAM1 DUSP4 GLT1D1 S100A12 C12orf43 CD300LF CD69 KIF18A ITGA5 FIRRM BLOC1S3 CDCA3 SH2D1A TMEM135 ATP8A1 ZNF45 HIVEP1 CTBS PIK3R5 ZNF524 CDC6 NFATC1 ERO1A LRRC23 GFRA2 FCGR3A MRC2 PDIK1L PDSS1 FBP1 RBM45 SPN MYO18A MTFMT MAP3K4 SDC4 ASF1B ARHGAP24 DHRS3 USP13 TENT4B CAPN10 STRADB EFL1 KCTD18 ZNF550 NOL10 RNGTT HHEX TARBP1 CORO1A LPAR2 SLC9B2 ESS2 IL16 ABHD15 CMTR2 OASL MS4A1 BTLA CILK1 ZNF846 DPP4 MYO9A STAC3 EMSY GPR171 POLD4 HCST IL27RA MDN1 RBM19 FEM1C ZNF212 PLK4 MRPS9 DTX2 SPMIP4 AOAH NLRC5 DESI1 GALNS SLAMF8 CBLB RNASE6 CGAS NCAPH CCL13 COQ3 FANCF PIGW ATP13A3 EPB41L2 CD36 CMTM3 PHLDA2 KIF23 FBXO27 SIRT5 BRCA2 TMEM177 TMEM187 TNFSF10 RINT1 WDFY4 SP140 TAPBPL SPP1 RECQL5 TAFAZZIN RIT1 PRKCB ABCB7 POMZP3 KIAA0040 HYAL2 TFEC LRRC25 TP53I13 NCOA3 TMEM63A CYSLTR1 ERAP2 DENND11 IFT54 ERV3-1 CCDC66 HDDC3 NAXD ZNF43 TASL KPNA4 TTC12 PDE6G MTMR10 LRP8 RAB31 FBXO5 PGBD2 RAB7B PLEKHM3 FGD3 A2M RALGAPA1 OAF ZNF772 SAAL1 PMP22 TNFRSF9 LIMK1 ATF7IP2 ZNF789 PPP1R12C RAD54L FBXL6 CDKN3 IL3RA SLC25A37 SLC37A1 PLBD1 GNB4 TOE1 SLC39A11 P2RY6 ACOT1 FAAH CPAP TMEM186 ZNF101 P2RY8 SLC25A19 TMEM176B MGRN1 CD58 SEC14L1 RELT RAB30 CDCA2 DENND1C TVP23A PPT2 IL7R MASTL SH3BP1 LPXN SMIM13 BMF RBM15 ZKSCAN4 GTSE1 IL21R PPP3R1 TRIM62 ZNF302 EXO5 F13A1 SAMD9 XPR1 MAN1A2 VAMP1 VCPIP1 KLHL22 ITGB7 HTATIP2 TRANK1 NBEAL2 DICER1 TACO1 SHCBP1 TPX2 AVPI1 APBB1IP FANCE GLI4 ANAPC1 GZMB OTULINL COX19 TXLNG RBM4 CASP8 CMTM1 U2AF1L4 PRKD3 RFT1 CD101 TMCO6 WARS2 BLK NAPRT CRYBG1 SFR1 MON1A ZNF646 ZDHHC13 TNFSF12 INVS CYBB FNDC10 TRMT13 TNFRSF1B NXPE3 ZNF480 ZNF408 C19orf25 TPCN2 MCOLN2 VWA5A UBXN8 FES AURKA SHMT2 PTAFR FAM220A CLEC4C LILRB1 TRIB3 TOR1B TMEM161A GMIP TSC22D4 FPR1 DOP1B BRI3BP MTA2 WAS PI3 APOOL SLC46A3 GLCE TREM2 TVP23B UTY CDK1 TACC3 NUP205 TMEM156 P2RY10 DDX59 NUDT8 GTSF1 NOL8 DNASE1L3 DTX4 SNAI3 DTD2 MYB UNC93B1 ABCC4 LMNB1 ITPRIPL1 GBP4 RNASET2 DHFR PHTF2 CISH KBTBD8 CLN5 MAL CEP19 TMEM79 PRICKLE3 C5AR1 ACOT9 CCRL2 EVI2A INO80 MAN2B1 ARHGEF2 RASSF2 DPEP2 ZFAND1 CFD JAML SLC7A7 RHEBL1 NEDD9 CCNE1 RANBP9 BID GPD2 PRIM2 CCNT1 CARD11 MAP3K8 JADE2 TCN2 R3HCC1L HMOX1 MMP12 SLC2A8 DCP1B ANKRD44 CD38 SUV39H1 TBCCD1 CTNS GABARAP ARHGAP9 ZHX2 SGO2 SLC30A7 C21orf91 ELK3 SLC35C1 IL10RA MBTD1 TMEM18 ERN1 RARA CCHCR1 FOXM1 PIF1 ABHD8 IL1B TRIM5 EGR2 RBM28 AREL1 RFXAP WDR70 RP2 RNFT1 CNNM3 SLC23A2 PLXNC1 GALC WDR76 TASOR PGM2 IGFLR1 AFF3 KLHL18 ADAM9 CERS4 MOB1B RIPK2 IL4R ZNF217 LCP2 BCL2L12 CABLES2 DTL UMAD1 CD48 ZNF675 ATM ZNF253 CHST11 FHIP2B ARAP2 CPXM1 CLEC16A TMEM106A PANK4 TAF1D CAMK1 KIAA0930 RCE1 TTK MRC1 ELMO1 SIGLEC7 UBE2T ZNF567 DMXL1 ANKRD40 SLC67A2 RAB33A MAP3K11 TTC13 AURKB INTS6 LTA SIGLEC14 PARP2 ATP6V0A2 ACP5 TMEM150A IL17RA GSTCD EEIG2 COX10 CCDC61 BCL2A1 BANP FAM50B TRAPPC8 RIC1 TRPV2 ZDHHC20 MYO1F PROB1 ZMPSTE24 CYP4V2 LBH SERPINB9 MFSD8 SLC35D2 GPR153 DIAPH2 ANPEP PTCRA DHX37 NHLRC4 GPATCH4 HCLS1 SELPLG GPR183 LRCH4 ANKRD49 MUTYH FNIP1 ASGR2 DGAT2 NCKAP1L ADIPOR2 ZEB1 ITPR2 TOR4A PRDM1 TSEN2 JAK3 INTS2 SGPP1 RITA1 RAD18 KIF20B CCR5 THUMPD2 IMMP2L RNF135 PRKACA POLR3F EXOG ZNF280D TNRC6A RINL TCL1A MGME1 SPSB2 CASP1 VMAC PIGC FUOM WDSUB1 SRGAP2 PDE4A CCDC127 ADGRE2 SEC61A2 SLC38A5 TNFSF13 ACOX3 PYROXD1 MGAT4A GPR18 CLP1 FCER1G TMEM51 FLT3 PPP1R15B P2RX1 ARHGAP15 SLC35B4 RIN3 ICAM2 PUS7 GMEB2 SH3BP5L ZMYND8 CDCA8 APAF1 KCTD6 C6orf136 CEACAM21 RFWD3 RNASE1 CLEC4A MTIF2 GLIPR2 SLC25A45 RAB27A ATAD5 MARS2 SLC9A6 PEX14 ENTPD1 RNASEL ACER3 ENTPD4 SAMSN1 INPP5D SASH3 FHIP2A TROAP TRAF6 KRABD5 IL1RN VDR CLEC2D PTER FTCDNL1 NOM1 NEK2 SELENOI SAMTOR IRAG2 GPSM3 GNG7 FHL3 SLA2 TRMT11 AKNA CCDC102A MAN1C1 TLNRD1 ZDHHC18 AOC1 MZB1 PARVG PUS1 INTS13 CIITA ZNF100 CD247 ASB6 RCSD1 FBXO38 HAPLN3 ADAP2 SLC9A7 TTC27 ZC3H18 DGKQ ZNF473 KLHL6 PRPF39 CD1C FGR ATP7A NFKBIZ TIMD4 POU2F2 SLCO4A1 CD84 THAP6 ENOX2 E2F3 SH2B2 VASH1 ZNF319 N4BP2 MMP9 TSPYL2 CD70 S100B SHPRH MAFB ALKBH1 AGTRAP CCNB1 ARL2BP C1QA ZNF718 PACRGL HMGXB4 PARPBP STIM1 ZNF791 LPCAT4 ZFP62 C2orf42 OSM NABP2 TTLL11 RND1 GAPT LMF1 RMI1 MAN2A1 BORA PLCB2 CCNE2 UST C9orf40 ST8SIA4 ASPHD2 CHST12 NIPAL2 H3C1 ANKZF1 ASB7 SPG7 PNPLA6 RNF214 HDAC8 CEP44 PCBD2 ZNF623 SKA1 MRPL30 ERI2 DOCK2 FANCG GLMP OSCAR AP4M1 SDSL GHRL ADAM28 CD300A C1orf159 CCDC69 CLN6 HYCC1 GTF2H2C SPC25 GLB1 ANKRD46 TLR7 MCM10 KMO LIMD1 UNC13D C1GALT1 MELK ZNF181 TAF4B NDUFAF5 CD14 ZNF691 PTPRO ENG PRPF3 TADA2A DIAPH1 SNX20 BCAR3 CENPC APOBEC3D ARHGAP10 TBC1D1 TRIM38 GPR157 BORCS5 ERAP1 TBC1D22B SMG8 TEDC2 PITPNC1 DHX58 CEPT1 METTL2A DOCK10 HES4 KDM5D APOC1 TONSL HENMT1 ABRAXAS2 STEEP1 GPR65 LIPT1 PUSL1 CCR7 ZNF692 ZMYM1 SLC12A2 CLEC2B CD163 ESCO2 ENOX1 ZNF669 CD300C NAT1 NIBAN3 GPR132 MAP7D3 ICAM3 HVCN1 FDXACB1 SLC27A3 TMEM243 P2RY14 CD86 CTPS2 IRF9 JDP2 CLSPN GNB1L ADPRH SNX25 OCEL1 AREG SKAP2 PDCD1 MTFR2 MTHFSD HOXB2 AGFG2 AP1M1 FCGR2A LYL1 CCL3L3 SEC23IP POFUT4 MR1 POLA1 NAIF1 SLC25A15 NUAK2 SPAG5 PLCL2 CX3CR1 IL12B TRDMT1 HYAL3 ZMYM3 LMO2 HCK IMPA2 BATF RANGRF EMILIN2 MDFIC ARHGAP30 ZEB2 RAP1GDS1 TMEM140 TGFB1 IGHMBP2 SNX22 FUT7 CDC25C TOMM40L CCDC77 JADE3 CDCA5 EBI3 CNR2 USP24 SACK1D KIFC1 GALM CCDC134 ORC6 FOXN2 PLPP1 SLC35D4 CARMIL2 VARS2 CHTF18 SP2 CDK19 VSIR LDLRAD4 C1orf216 ZFC3H1 SMG9 LST1 NEMP1 AKAP1 HMSD PMM2 PARP16 ARMCX6 PCED1B RACGAP1 PIGK ZSCAN26 KIZ DPYD PM20D2 PMS2 CAMKMT RNASE2 FAN1 NR4A2 CEP83 TADA1 SLC11A2 CEP152 RBM4B ZSCAN16 TRMT10A CNTROB SLC35A1 SNAI1 MRRF MPZL3 TPST2 OXSM ANAPC10 TENT5C BTK RBL1 S1PR4 CCL4 NBAS FGD2 VMO1 CHST10 TMLHE SKA3 TCP11L1 SOAT1 THNSL1 VAV3 AFG2B PPP2R2A ZNF350 OGFOD3 IFNAR2 PINX1 SLC25A24 FPR3 H1-5 SUPT3H SYVN1 ZC3H12A ZNF34 USP37 HAVCR2 ZNF18 IL18 OMA1 SSH1 CLEC14A ARL13B NEK3 CENPA FCMR EDRF1 SLC4A7 LETM1 OIP5 ZFYVE27 CXCR3 EEF2KMT LFNG NVL TM6SF1 PKMYT1 DOCK11 CD72 TMEM41A RGS14 SPECC1 CENPM GOLGA2 EFNA4 MED9 PIK3R6 LPCAT3 IDNK RAB39B RHEX ZNF160 STYX ZNF611 NOD1 SLAMF7 PDE8A SP4 CTNNAL1 UMPS CPNE2 ADGRE5 TRIP13 MCTP1 ZNF398 NEK8 ZCCHC24 MS4A7 ITGAL BLM TREML1 ATAD3B RCC1 C4orf33 TMEM234 SLC35A3 PAG1 METTL13 MRPS17 AIFM2 PTPN18 DONSON TNFSF9 PRMT9 GGTA1 LY9 GPN2 NCF2 GPCPD1 SUPT6H GID4 CCNA2 BIRC5 SLC66A3 CEP192 SLC2A3 MRM1 CD80 BUD13 POLD3 WDR26 IER3 IGSF6 HJURP PCYOX1L TTF2 CD55 CCR2 TLR10 PCLAF CD180 DSCC1 MARCHF9 OXNAD1 INPP5B ZNF689 NRP1 FAAP24 PECR ERCC5 IRF4 C18orf21 EEPD1 SGSH ASL DDX19B TGFBRAP1 CD274 TBC1D10C PHF7 MED13 TIPE2 CSF2RB AMIGO2 PIK3R4 RIDA C19orf47 C19orf38 ZNF557 KIF15 LRRC8C SLX9 SLC5A6 SLC67A1 TXNDC16 CDT1 CYP2U1 FCRLA TSHZ1 SIRPA TRAF3IP3 NFKBID PTPN7 CD2 PLAGL2 ZDHHC6 PNP KATNAL1 PLK3 SLC61A1 TMEM185B CYTH4 SLC10A7 TNF NFXL1 ZNF586 ZNF211 PATL1 GEM ZCCHC9 HEATR3 DAPK1 BTN2A2 ZNF430 TBXAS1 ABHD3 TBC1D9 SLC25A20 ITGB2 CENPQ CRLF3 GIMAP4 SULF2 HEATR5B PLEKHO2 ST3GAL4 XYLT2 TMIGD2 ADA2 ARHGAP25 BATF3 UBALD2 KCNK6 AMPD3 SP110 TESK2 GEMIN6 RAB40C RABGGTB CD7 PCK2 CSF3R FCER1A FCN1 MCM5 PRMT3 PLXND1 DSE NKG7 GCNT1 GLA CCDC88B GSTM1 LILRB2 GPR107 C3AR1 SLC39A4 ZNF768 FMNL1 SLCO2B1 TMEM201 SSH2 LILRA4 MTERF1 EVL DNAJC5 LY86 BUB1B ITGAX KCNK13 ZNF584 ZNF786 ZNF143 STIL MAP2K6 GAL3ST4 MAP4K1 IFIT2 PPIL3 ITPKB THEMIS2 GPALPP1 GATB CLNK PLA2G2D PUDP GNA15 CCNF PTPN22 LTBR RYBP SCARB1 OSGEPL1 TRIM25 DEPDC1 C16orf86 SUV39H2 ADGRG5 FAM78A GPR84 CCDC32 ABI3 POLD1 IL10RB CNTLN MICB METTL18 GTF2E1 ARL11 NAP1L5 FAM185A BTN3A3 RBM41 STX11 EAF2 BRD8 MIGA2 TRMU CTSW GALNT10 SLFN12 HLX ALG6 TTI2 RAB24 GNGT2 JAK2 KDM1B YTHDC2 SLC7A6 LOC124902694 MOCS3 SPTLC2 CDC14A SIPA1 MCM9 RRS1 TOX2 CDC45 ENPP4 LRRK1 SIPA1L3 CCDC14 SPI1 MPEG1 BICD1 SLC35F6 RNPC3 METRNL PLEKHG1 GLIPR1 CA2 PPM1A SLC43A3 DBT LCK H2AC7 CKAP2L HACD4 SLC25A14 SECTM1 DPY19L4 STRN RAB11FIP4 MOB3C OPA3 ABCD1 PLAA GALNT6 CCL17 ESAM TNKS2 NAGPA SMPD1 P2RX4 BCAT1 SLC15A3 EPC1 RASAL3 SLFN12L KIF20A UBTD1 PLA2G7 PIEZO1 PTPRJ RHOH ASRGL1 CTSZ SCIMP ALG1 CNPY4 ANTXR2 SH3TC1 ITPR1 ITFG2 CCDC117 ASTE1 CEP72 TNFRSF17 SLA SERPINA1 HARBI1 DEF6 CAD PIP5K1A SELL SP140L QPCTL CASP7 CCDC18 IKZF1 SIGLEC10 ZNF544 RRAGC GIMAP2 PHACTR2 ATAD2 CDKN2C SIRPG FAM111B TMEM214 GEMIN8 BIN2 FAAP100 EZH2 TCIRG1 PAN2 SLC30A6 PSTPIP1 CCR9 ATP2A3 LTBP4 ADCY7 CALHM2 RILPL2 PTGS1 PIMREG TBC1D4 KCNN4
